Paper: PMC6994715
Gene lists read by software from the paper's tables and supplementary files (Rummagene). Names were converted to human gene symbols, whatever the organism studied; row order is not kept.

Column: 41467_2020_14284_MOESM8_ESM.xlsx-163_DL_candidates-Unnamed_1
Caption: investigate potential disease candidates within our set of 163 prioritised DL genes (Supplementary Data **4**)  Supplementary Data 4
Genes (162): YIPF5 NR6A1 BRD2 ZZZ3 RAB5C LCP2 NDEL1 ARMH3 SUPT4H1 GART TSPAN14 RAPGEF1 SYK CNTFR RIC8B GDF11 PATZ1 ARL15 ARPC2 NFATC3 NGDN TIPRL VPS4A CSK UBXN7 MBD6 FCHO2 ATP6V0D1 NRP1 ARHGEF7 KIFAP3 G3BP2 STRN3 UBE2F PRP4K MAP3K12 EXOC8 ZMIZ2 GNAZ DDX1 UBP1 APH1A BECN1 SUPT3H ATP6V0A1 RBM33 LEF1 TOX4 KLF7 PUM2 MAP2K7 PAICS CAMTA2 CUL5 MYO18A GABARAPL2 CDK12 CNOT4 CASZ1 FYN TMEM63B CDK8 NABP2 INTS12 SMARCD3 WASF2 RUNX3 ZC3H4 SPI1 YLPM1 CBX4 OTUB1 RANBP1 KIF3C PPP2R2A TRIM71 AP2B1 RHOT1 USP14 ARID3A FURIN CBX1 L3MBTL3 DSTN EPC2 CNOT10 FRS2 ZC3H11A JMJD6 DLG5 ARIH2 ACVR1B ITGB8 RBMS1 PTK7 NAMPT CHTOP CS SYNRG ILK USP32 PYGO2 TCERG1 RAB35 PKN2 PRRC2B SPTBN1 TMEM161B UCHL5 MEIS1 SEL1L UNC5C SVEP1 NLK KIF26B PLPP3 GABPA JAG2 BEND3 SPOP HDAC1 ZRANB2 ASF1A RALGAPB PARD3 DAAM1 ATG13 FZR1 VPS37D FNDC3B DPY30 CMIP RSBN1 IL6ST MEMO1 RAB2A SLC17A6 LAMA5 INTS10 RSF1 ZNF496 REXO2 MAEA PTPRS AP1G1 SQLE RBFOX1 MAPKAP1 CELF4 NCOA5 OSBPL11 ATXN7L3 PIK3C2A ZNF536 DERL2 ASH2L PCGF1 ELAVL1 DACH1 MORC3 CARM1 PBX3

Column: 41467_2020_14284_MOESM7_ESM.xlsx-163_DL_candidates-Unnamed_1
Caption: fraction, the highest proportion was still found in the much larger VP bin (Fig. **3**)  Supplementary Data 3
Genes (163): UCHL5 ITGB8 MAPKAP1 ATG13 ACVR1B RHOT1 CNOT10 FNDC3B AP2B1 YLPM1 CBX4 ZNF496 ATP6V0D1 DLG5 L3MBTL3 IL6ST BECN1 STRN3 ARIH2 ARID3A PRRC2B FYN TSPAN14 ZC3H11A MYO18A TRIM71 DDX1 BRD2 RBMS1 KIFAP3 PCGF1 PARD3 NDEL1 PPP2R2A ZRANB2 RIC8B NCOA5 DSTN APH1A RAB35 REXO2 FCHO2 GABARAPL2 USP14 ZZZ3 KLF7 NAMPT JMJD6 RSF1 USP32 FZR1 DERL2 DPY30 RBM33 CUL5 CDK12 SLC17A6 NR6A1 PYGO2 CSK CASZ1 TMEM161B VPS37D NLK CMIP KIF26B GART NRP1 PUM2 UBP1 UBXN7 RAB5C SMARCD3 UBE2F RAB2A SUPT3H CELF4 CARM1 TCERG1 MORC3 TOX4 VPS4A SEL1L GNAZ RAPGEF1 NGDN INTS12 ATXN7L3 MBD6 PAICS ASF1A PBX3 RBFOX1 TENT5C WASF2 ARL15 RSBN1 CHTOP AP1G1 LAMA5 GABPA OTUB1 PRP4K SPOP PATZ1 UNC5C INTS10 PLPP3 G3BP2 ARHGEF7 EXOC8 SUPT4H1 MAEA KIF3C LEF1 ARMH3 PKN2 CBX1 LCP2 DACH1 FURIN MEIS1 CS CNTFR ASH2L CNOT4 TMEM63B MAP2K7 NFATC3 RUNX3 DAAM1 TIPRL ATP6V0A1 ARPC2 EPC2 ILK SYNRG MEMO1 SPI1 SQLE GDF11 JAG2 ZMIZ2 ELAVL1 CDK8 HDAC1 SVEP1 PIK3C2A NABP2 RANBP1 RALGAPB PTK7 OSBPL11 CAMTA2 SYK PTPRS ZNF536 YIPF5 FRS2 BEND3 MAP3K12 SPTBN1 ZC3H4
